Paper: PMC11965477
Source: Rummagene, which extracts columns of genes from supplementary tables. Genes are given as human symbols even where the study used another organism, and not in the table's order.

Column: 41598_2025_95990_MOESM7_ESM.xlsx-Upregulated_genes_at_16C-Upregulated_genes_at_16C_vs_zygote_figure_4A
Genes (157): AMIGO2, ANKRD35, ARFGAP3, ATF1, ATOSB, ATP23, BAMBI, BCLAF1, BCO2, BTG3, BZW1, CAST, CBX3, CCNC, CDC20B, CKMT2, CPNE8, CRABP1, CSKMT, CTSV, CXADR, DCPH1, DDX39A, DENR, DHX9, DIABLO, DPPA2, DPPA4, DPYSL2, DUSP1, EIF5A2, EIF6, ELL2, ELOB, EMG1, ERICH1, ETF1, ETNPPL, EXOSC1, FAM177A1, FAU, FKBP1B, FKBP3, FNBP1, FOLR1, GABPA, GART, GEMIN7, GLIPR2, GLRX2, GPD1L, H2AZ1, H2BC5, HAX1, HIP1, HNRNPAB, HORMAD1, HSF2, ID2, IGF2BP1, IL18, IL2RG, ILF2, ISG20L2, KLF10, KLF4, KLHL24, KLHL28, KRR1, LIX1, LXN, MED31, MPLKIP, MRPL17, MTA2, MTHFD1L, MYB, NHP2, NMB, NOL11, NOP10, NOP16, NUP42, PDGFRA, PHF23, PHF5A, PIH1D1, PIP5K1A, PLPBP, PLS3, PMM1, PNP, PNRC1, POLR1C, POLR2K, POLR3F, PPAT, PPM1K, PRDM14, PRNP, PRPS1, PSMA1, PTRH2, PYCR2, RACK1, RBBP6, RNASEH2C, RND3, RNF11, RPL10A, RPL26, RPRD1A, RPS19, RPS25, RPS4Y1, RPS6KB2, RPS9, RSRP1, SAP18, SDF2, SELENOS, SGK1, SLC2A3, SLC31A1, SLC33A1, SLC34A2, SLX9, SNAPC5, SNRPB, SPIN2B, SRSF3, SSX5, STC2, SUPT4H1, TAF11, TAF1D, TFAM, TIMM10B, TKT, TMEM37, TOMM5, TPT1, TRA2B, TSC22D1, TUBA1A, TYW3, UCK2, URGCP, WDR55, WDR89, YARS1, ZBTB35, ZCCHC10, ZMAT5, ZNF296, ZNF322, ZNF394

Column: 41598_2025_95990_MOESM7_ESM.xlsx-Upregulated_genes_at_16C-Unnamed_1
Genes (78): ABHD13, AHR, ARL4D, ATL1, BCL2L12, BORCS6, CA5B, CADM1, CAMKMT, CCDC82, CCDC89, CD40, CDKN2C, COMMD5, COX7B2, DESI2, DRC10, EMC6, EOMES, FAM89A, GTPBP8, H2BC21, HNRNPA1, ID1, IER3, IFT20, IMP3, ING1, IPMK, JAM2, KCTD20, KIF2A, KPNA4, LBR, LIMS1, LMO2, LRRC58, MAGEH1, METTL17, MGP, MRPS12, MS4A8, MYC, NANOG, NEUROG2, NIPAL1, NUDT7, OSR1, PDCD10, PI3, PITX2, PMEL, PPIL1, PUS7, RHOV, RHPN2, RNF138, SCO2, SDC2, SDS, SERTAD1, SINHCAF, SLC13A4, SNAI1, SYT11, TFAP2C, TM4SF1, TMED5, TMEM41B, TMSB10, TRIB3, TUBA4A, UQCRFS1, WBP1, WDR6, ZFAND2B, ZNF274, ZNF555

Column: 41598_2025_95990_MOESM7_ESM.xlsx-Upregulated_genes_at_16C-Unnamed_2
Genes (91): AGPAT5, ALG5, AMT, AQP11, ASPH, ATP5MK, BCAP31, BROX, CCDC126, CCNL1, CDK20, CLK1, COX6B1, CUL2, DGCR6L, ECE2, EEF1B2, EIF3G, ELOVL6, FBXL12, FIS1, GSTK1, H2AZ2, IRF3, LUC7L, MAK, MRPL24, MRPS17, MTRF1L, NCBP2, NDUFB11, NDUFB2, NDUFB3, NFYA, NOCT, PABPN1, PIN1, POP5, PSMA2, RDM1, REEP3, RNF113A, RPF1, RPL13, RPL13A, RPL22L1, RPL23, RPL23A, RPL27A, RPL34, RPL35, RPL36AL, RPL38, RPL39, RPL7, RPL9, RPS15, RPS15A, RPS18, RPS19BP1, RPS26, RPS29, RPS3A, RPS6, SEC61G, SELENOK, SF3B5, SKA2, SLC27A1, SLC30A6, SLC39A3, SLC7A6OS, SNRPC, SNRPD2, SPIN2A, TAF9, TGIF1, TMED2, TMEM14A, TMEM223, TNFAIP1, TUT7, UQCR10, USP3, VAMP8, VMA12, VMP1, WDR74, WRAP53, YTHDF2, ZNRD2
